Source: Rummagene, which extracts columns of genes from supplementary tables. Genes are given as human symbols even where the study used another organism, and not in the table's order.

Genes (90): ADH1C AKR1B10 AKR1C2 AKR7A3 ALB ALDOB AMY2A ANPEP AOX1 B3GNT7 BCAT1 BHLHA15 CA12 CBS CD24 CEBPD CEL CELA2A CELA2B CELA3A CELA3B CLPS CPA1 CPA2 CPA4 CPB1 CREB3L1 CTRB1 CTRB2 CTRC CTRL CXCL17 CYB5A DUOX2 ERP27 F3 FGG FGL1 GATA4 GP2 GPX2 GSTA1 GSTA2 IL32 IMPA2 KLK1 LDHB LGALS2 LGR4 LTB LYZ MECOM MGST1 MT1G MTUS1 MXRA5 NIBAN1 NR5A2 NUPR1 OLFM4 ONECUT1 PDGFA PDZK1IP1 PLA2G1B PNLIP PNLIPRP1 PNLIPRP2 PRSS1 PRSS3 PSAT1 PTGR1 REG1A REG1B REG3A REG3G RETREG1 RNASE1 SERPINI2 SGK1 SLC25A37 SPINK1 STEAP4 TC2N TCN1 TMEM97 TPST2 TRIB2 UGDH XBP1 YBX3
Column: MOL2-15-3091-s001.txt--Acinar_c
Caption: Click here for additional data file

Genes (198): ABCC3 ACP5 ADAMTS9 AHNAK AKAP7 ALDH1A3 ALDH3A2 ALKAL2 ALOX5AP AMBP AMOTL2 ANKRD1 ANXA1 ANXA2 ANXA3 ANXA4 APCDD1 APCS AQP1 ATP11A ATP1A1 B4GALT5 BAAT BICC1 C1QA C1QB CAV2 CCL2 CCL20 CCN1 CCN2 CD24 CD44 CD74 CD9 CDC42EP1 CDH6 CDKN2B CEACAM6 CEACAM7 CFTR CHI3L1 CLDN1 CLDN10 CLDN2 CLDN4 CLMN CMTM7 COXFA4 CPA3 CREB5 CRP CRYAB CSF1 CTSD CTSE CTSH CTSS CX3CL1 CXADR CXCL1 CXCL6 CXCL8 DAB2 DAB2IP DCDC2 DEFB1 DHCR24 EDN1 ENC1 FCER1G FGFR2 FGL2 FILIP1L FLRT2 FLRT3 FYB1 GBP2 GCNT3 GJA1 GOLM1 GPRC5B HABP2 HKDC1 HLA-DPA1 HLA-DQB1 HLA-DRA HLA-DRB1 HNMT HSD17B2 HSPB8 IFI30 IFIT3 IFITM2 IFITM3 IGSF3 IQGAP2 ITGA2 ITGA6 ITGB8 KCNJ16 KLF5 KRT18 KRT19 KRT23 KRT7 KRT8 KRT80 LAD1 LAMA3 LAMB3 LAMC2 LAPTM5 LCN2 LCP1 LGALS3 LGALS4 LGALS9 LITAF LYPD1 MALL MET MMP7 MS4A7 MUC20 MYOF MYRF NCEH1 NDRG2 NEURL3 NFIB NHSL3 NOTCH2 ONECUT2 PDGFD PDLIM3 PFKFB3 PIGR PIK3AP1 PKHD1 PLA2G7 PMEPA1 PPARGC1A PROM1 PTPRK RASEF RGS1 RHPN2 SCNN1A SDC1 SDS SEL1L3 SEMA6A SERPINA5 SERPINB2 SERPING1 SFRP5 SLC16A7 SLC1A1 SLC28A3 SLC3A1 SLC43A3 SLC44A2 SLC4A4 SLC6A20 SLPI SMAD3 SOX4 SOX9 SPNS2 SPP1 SPTBN1 SRGN STOM SVIL TACSTD2 TFPI2 TGFA TGFB2 TGFBI THSD4 TINAGL1 TM4SF1 TMSB4X TNFAIP2 TNFRSF11B TNFRSF12A TNFSF10 TPM1 TRIM47 TSPAN8 TYROBP UGT2B15 VCAM1 VTCN1 WFDC2 WWTR1 YAP1
Column: MOL2-15-3091-s008.txt--ducta
Caption: Click here for additional data file

Paper: PMC8564660
